Paper: PMC8531781
Source: Rummagene, which extracts columns of genes from supplementary tables. Genes are given as human symbols even where the study used another organism, and not in the table's order.

Column: OMCL2021-5527137.nxml--Primer_human
Genes (9): IL6, HMOX1, IL10, GAPDH, SOD1, IL1B, PPARA, IL4, MRC1
